Source: Rummagene, which extracts columns of genes from supplementary tables. Genes are given as human symbols even where the study used another organism, and not in the table's order.

Genes (78): ACADVL ACOX1 ACTA1 AGL ANO5 BAG3 CAPN3 CAV3 CFL2 CHRNB1 CHRNE COL6A1 COL6A2 COL6A3 CPT2 CRPPA DES DMD DNAJB6 DYSF EMD ETFA ETFB ETFDH FHL1 FKRP FKTN GAA GBE1 HADHA HSD17B4 KBTBD13 LAMA2 LAMP2 LARGE1 LMNA MUSK MYH7 MYOT NEB PEX1 PEX10 PEX11A PEX11B PEX11G PEX12 PEX13 PEX14 PEX16 PEX19 PEX2 PEX26 PEX3 PEX5 PEX6 PFKM PLEC PLEKHG5 POMGNT1 POMT1 POMT2 PYGM RAPSN SELENON SGCA SGCB SGCD SGCG SLC22A5 SLC25A20 TCAP TNNT1 TPM2 TPM3 TRIM32 TRPV4 TTN VCP
Column: 13023_2016_390_MOESM1_ESM.docx-0-Table_A_Selected_genes_included_in_the_gene_panel

Paper: PMC4727295
